Paper: PMC10274884 (part 4 of 4)
Gene lists read by software from the paper's tables and supplementary files (Rummagene). Names were converted to human gene symbols, whatever the organism studied; row order is not kept.

Column: media-4.xlsx-ALLsamples_normToCTLmedian-Unnamed_2
Caption: Supplemental Table S4: Mean stage-to-stage TDP-43 histopathology stratified abundance values per protein in ALS MNs
Genes (2214): MYO5C, PSMD1, PIP, CISD1, CADM1, SEC13, MYLK, FERMT2, STX4, RPL10A, EIF4A1, NHERF1, NCLN, AP2B1, HSP90AA1, NDUFAF3, REEP2, GOLGB1, MYH11, CREB3L4, HINT1, TNS1, TWF1, SRC, CAPN1, SAA2, DHRS7, JAGN1, NARS1, RPLP1, SH3BGRL, MT3, S100A8, RPS6, EIF1, NUDT16, ATP13A2, HNRNPA0, ACAA2, MOG, GNAZ, PAFAH1B2, CSTB, RUVBL2, MAP2K1, LSM12, HBD, S100A7, REEP5, SLC5A7, PSAP, COPG1, CLPB, SRSF1, ATP5F1D, KRT78, CLTC, NADK2, TPM1, PLCD3, COLGALT1, UBE2G1, RPS5, TRA2B, MRPS6, IQGAP1, KRT10, SCN4B, ANLN, PDIA3, SERPINA3, LAMA4, AKR1A1, POTEJ, ACBD3, GPR107, VBP1, ARRB1, ATP6V0D1, ADH5, TAPT1, HNRNPH2, PGK1, UCHL1, NTM, APOD, ELMO1, DCTN4, THBD, SRP72, SH3GLB2, UFC1, RALA, HNRNPA2B1, TBCA, COL2A1, GLRX3, ITGA7, CFL2, RPL36AL, NDUFA12, TUBG1, COPS4, ARF5, NDRG3, PNPLA6, SPTBN2, TMX3, KLK7, AHCYL1, CADM4, VTA1, FSD1L, NOLC1, SUMO2, DIABLO, H2AZ2, SYN2, COPS5, RPH3A, HUWE1, LPCAT4, CSDE1, SLC1A4, ISOC2, PSMD13, EPHX2, ATP1A2, ALDH5A1, MECR, FHL1, TPPP3, TMEM43, SELENBP1, ESD, FUS, APOO, MVP, CLIP2, H1-4, ACTB, RPS11, COASY, LMNA, PEPD, NDRG4, GNB1, RPS28, RPS15, ERP44, DNAJC10, SET, LRPPRC, EIF3D, KRT86, ACSBG1, RPS13, SYNJ2BP, MFN1, SLC9A6, RPL21, CALU, CYB5R1, FBXO7, SORT1, SPTA1, SEC23A, PAICS, SND1, NDUFA3, COL6A2, ASPH, MYO1C, GAN, TXNL1, UGP2, STAT1, DYNC1I1, NDUFA5, NIPSNAP3A, CLTB, SLC6A5, CAMK2G, FASN, RPL31, GGH, SKP1, MPI, MYL12B, APRT, YWHAB, PLPBP, NDUFC2, TJP1, LLGL1, NDUFS5, DLAT, UBE2O, CYC1, ATXN10, GFUS, S100A4, PPP5C, HPCAL1, GDI2, RHOB, FKBP9, PGM1, PTPN11, NBEA, PGRMC2, SLC25A22, MAP1A, ASAH1, MRPS22, SERPINE2, NPM1, SNRPG, ADD1, ELAVL3, RBMX, ENOPH1, CADM2, HSPH1, MMP9, ILF3, KATNB1, HSD17B10, TRAPPC3, MYH1, TPT1, DST, G6PD, NEMF, PCBP1, KIF2A, KIF3A, LCN1, APOA1, CTSB, SLC2A3, EIF3A, IDH3B, RPLP0, TUBB4A, OAT, RHEB, AOC3, COPS6, ATP1A1, SYNJ1, THNSL1, CRYAB, DCTN1, RTN1, NPTN, NAP1L4, SNCG, ENDOD1, ATP5MF, MAPRE3, MAT2B, NDUFB1, RNH1, APOOL, GNG7, NAA15, S100A13, DBI, FBN1, RPL27A, FKBP2, XPOT, TPD52L1, HTRA2, PTPRZ1, ZC3H15, GPNMB, ARL6IP1, DCTN2, PDE12, MYO5A, PCBP3, GNL1, SERPINB13, CAP2, CTBP1, SNRPD1, TFRC, CSTA, CAPZB, ATP5MK, ME2, ISOC1, PALLD, TUSC3, CPA4, RMDN3, RABL3, CALR, WDR1, PYGL, SORBS2, SCFD2, CLPTM1, H2BC18, DNAJC19, SF3B1, KIF4A, ST13, PCCA, SEPTIN8, SYN1, SLC25A4, TTYH1, SLC25A6, DNAJC6, TBCB, GGT7, USP5, TUBB3, SEPTIN7, ARCN1, COPZ1, COX5B, UBXN1, GANAB, PAK3, GFAP, TMED4, KLC1, RTN3, RPL7, LZTS2, CHID1, DDB1, DCLK2, EPB41L2, DNAJC7, DHCR7, HADH, CALD1, DSG1, DCXR, ALDH1B1, PSMD7, BLMH, DAP3, AIFM1, AP3M2, GPHN, EMC10, MICOS10, ALDOC, SCRN1, AHSG, ANXA11, PRMT1, MCPH1, CNN3, ATP6V0A1, OLA1, RAB4B, EIF4E, SFXN5, ISCA2, XIAP, FAH, CPEB2, HSPA6, LGALS9C, CAV1, CRIP2, CZIB, GNB2, TBCD, UQCRC1, MAPK3, TMEM109, ACAA1, CORO1C, NUTF2, YWHAQ, RPL18, COPB2, RPL7A, CCT5, ACTA1, PFN2, TM9SF4, PPM1A, HRNR, APEH, MYL1, FAF2, STT3B, CLCN6, STBD1, FSCN1, CTNND2, TMCO1, FGF1, ARPC3, HPRT1, CRYZ, RPS7, ACLY, PHKB, CPT2, HABP4, PACSIN2, NUDT3, ATP6V1A, NCKAP1, PRKAR2A, NOVA1, VWA8, LY6D, EMC7, ABCC6, SEZ6L, VAPA, EIF2S1, PARP1, TARDBP, LGALS1, COL21A1, ATAD1, PALM, COL4A3, KRT77, DPT, TMX4, LRP1, SRCIN1, HK1, TUBA1C, PTGES3, RPSA, IDH3A, HIBADH, ABHD12, ARL2, ELAVL4, SYNGR3, HEPACAM, PHYHIPL, AP2M1, SBSN, CARNS1, NDUFA13, YWHAH, SEC61B, LDHD, MAP1LC3B, BDH2, EIF3J, PFN1, ATP5PB, COL18A1, PGRMC1, PCYT1A, SLC32A1, ATAD3A, SEMG1, SMS, COL6A1, PSMA1, UBA52, MRPL19, KCNJ10, SLIRP, IPO7, HBG1, CD59, TST, FAM120A, SERPINA12, PPID, OS9, SYN3, FXR1, CALML5, DDX39B, ATP1B2, GOT1, TPP1, PDHX, MAPRE2, SRSF6, MRPL38, AARS1, USO1, ANKFY1, DCD, CD9, LANCL1, HNRNPH1, G3BP2, DHX30, MAOA, EMC8, CTNNB1, PDK3, ACTL6B, RAP1GDS1, TFG, FLNB, ATP2C1, CKM, MOBP, EIF3E, NEDD8, ANXA2, RAC1, ARF4, PFDN5, TRIM28, PREPL, GNB5, PDLIM5, TJP2, NIT1, HOOK3, GNG12, DYSF, SDHB, CEND1, SAMM50, CAVIN2, QPRT, RPL13A, ETFA, EIF4H, ERMN, CTSA, FBXO2, SCFD1, TNPO1, TOMM70, KRT14, RPS10, NDUFA11, VDAC1, SYP, YKT6, CCDC47, ALDH3A2, LETM1, DUSP26, ANXA7, AHCY, AK4, VSNL1, TTC1, OCIAD1, NAXE, OTUB1, CFL1, GNAQ, LGALS3, DDX1, ACAN, SLC25A25, CD81, CD44, MYH9, DNAJC3, KPNA4, AP2A2, WDR13, UBQLN1, NAP1L5, RPN2, RAD23B, MPO, JAM3, ISCU, MAP1B, DECR1, GPC1, ARSB, TXNRD1, MTCL3, PGM3, FLOT2, CAPG, RAB5A, HSPA4, NPEPPS, CDS2, RHOT2, NBAS, THRAP3, LNPK, ARFGEF3, VKORC1L1, MAPT, CRKL, CAND1, DSC1, KIF1A, TMED9, SRP54, UCHL5, DRC4, PRPSAP2, DAAM2, ACHE, GNAO1, BPGM, TMED10, HP1BP3, STARD3NL, USP10, DDX17, RPN1, CD163, UQCRFS1, XRCC6, BCKDHA, REEP1, ARHGDIA, SLC1A3, RAB7A, TGM2, FABP7, TRIM3, EIF2AK2, GSR, SOD1, HNRNPD, MDH2, VPS51, PLCB1, KRT8, H1-0, RPS2, TXNDC17, SPCS3, RHOT1, CALB2, AUH, PSMD5, DAO, HNRNPH3, FAM162A, TXNDC5, CACNA2D1, NNT, DYNLL2, INPP4A, APOB, HSPA1B, EIF3K, UBXN6, PDCD6IP, CLVS2, MBNL1, ALDH4A1, ACTR1B, TPM4, RAB14, TNNI2, RAB10, RHOA, UBE2N, KRT17, CD99, SNX6, AK1, STXBP3, ARPC1A, ACBD7, DYNLRB1, EPB41L3, VAPB, GDPD3, NAMPT, CUL3, COQ10B, OXCT1, ANKH, STMN1, TSPAN3, GLUD1, GRHPR, RPL4, HDLBP, TK2, ADK, RPS4X, TOMM20, ENO1, PPP2R1A, CAPZA1, TUBB4B, GOT2, ISCA1, ARPC4, VPS29, RPL27, RPS14, NDUFS7, RELCH, FLG2, ERGIC3, SLC4A4, GRPEL1, NID2, GAPDH, L1CAM, AK3, ANXA3, PEX5L, HNRNPA3, CA2, CORO1A, PARK7, QDPR, NAPB, RPL10, FARSA, NAP1L1, ETFDH, RPL23, HSPA9, ECI1, PRUNE2, ARFIP2, SPR, PPP2CA, SPTBN1, PI4K2A, PSMD2, CRELD1, SEMG2, HNRNPM, SLC1A2, RPS8, ATP5MG, CDC34, SSR4, GSTP1, LDHB, PCBP2, ANP32A, CNDP2, ARF3, GSTM2, DSP, FXR2, TAGLN3, CADPS, MAP6, A2M, PTDSS1, MGST3, UBE2D3, MPST, PCMT1, COX7C, PDLIM7, SNX12, BIN1, S100A11, BCAN, SNRPB, LARP4B, RPL17, HDHD3, THY1, TF, NDUFB8, CTSZ, YES1, ENTPD1, CNTN1, AGK, GART, TPM2, SPINK5, ADD3, PDXK, C4A, ACAT2, CC2D1B, IGSF8, HNRNPL, CERS2, NIPSNAP1, EHD2, HSPB8, DCLK1, ERO1A, PNPO, FLNA, ERLEC1, LMBRD1, RANBP1, RPL13, SVIP, PLIN3, RIDA, ARG2, PSMD8, TXNDC12, DSTN, KIAA0513, TOM1L2, ITM2B, QKI, PSMC6, POGLUT1, PSMC5, CMPK1, ATP5ME, HP, OPA3, PDIA6, UGGT1, SUCLA2, AMPD2, SLC6A15, DCAKD, RPS17, HSP90AB1, PA2G4, EIF4B, BNIP1, ME1, NDUFB9, AHNAK2, TRIM36, LAMB1, GOPC, SERINC1, NDUFB2, LYPD5, FAM234B, C1QC, DMD, RPS6KA2, LIMS1, GOLGA2, FUBP1, RAB3A, PLCD1, DBN1, VPS18, VCL, STX8, HNRNPC, RPL32, GNAI2, STX1B, TRAP1, GLG1, LZIC, PGAM5, DBT, MTX2, FABP5, EEF1A2, PTMA, OXSR1, GLIPR2, ENAH, OPTN, PRKDC, CAPN2, FXYD7, EIF6, PTGDS, F13A1, MTCH1, COL12A1, BKGD, EIF4A2, RPS29, COX7A2, SLC25A29, DYNC1LI1, COPB1, RHOG, MPC2, EIF4G1, SRSF7, RBM4B, SLC25A11, SYNCRIP, CASKIN1, ATP5F1C, RPS19, BCAM, COXFA4, ODR4, CDC50A, CRYL1, ATP6V1H, COA3, AIP, GSTT1, VAMP2, ACOT1, EMILIN1, PSMA6, DYNLL1, NES, TPRG1L, PLBD2, COX7A2L, PRKAA1, AGL, EZR, RPL35A, ALDH6A1, ABHD11, NDUFV3, HADHB, RAN, SEC24C, CDK5, IVD, ACTR3, CNTNAP2, TXN, CLUH, RPL12, ARG1, LAMP2, NDUFS3, UBE2V1, OSBPL8, HSPA5, SULT4A1, GPI, TLN1, APMAP, SNRNP200, NOMO2, SEPTIN4, TBCC, KRT36, NME2, ATP1B1, FKBP4, KCNAB2, XRCC5, FKBP3, ATP5PD, HSDL2, TOR1AIP1, PRDX3, PAFAH1B3, BBOX1, PSD2, CASK, H1-2, PAFAH1B1, DAZAP1, NPM2, PSMD3, EIF3F, EPB42, SACM1L, PPP1R7, TUBB2A, PHYHIP, COPS8, FAIM2, GSN, RPS27, HMGCS1, PKM, HSPBP1, HIBCH, ELP1, AMPH, COL1A2, ARFGEF1, GPM6B, CRK, PSMD6, S100A10, RPL34, DDT, PRAF2, ECH1, SLC27A4, TBC1D9B, GBE1, TINAGL1, GLO1, AKR1C1, UTRN, ABAT, VGF, MBP, HMOX2, MAOB, AK2, PCYOX1L, STUB1, RABGGTB, COPS3, AHNAK, BSG, HGS, RBX1, WBP2, MTPN, DUSP3, PURA, HAL, NUDT2, PYGM, GM2A, PRPF8, HSPB6, VDAC2, FAM3C, RPL15, MT-CO3, DMKN, TOM1, LAP3, MTX3, MARCKS, TPR, COX7B, BLVRA, LHPP, SSBP1, RAB5B, TNR, TSLIG3A, PPIB, VWF, LONP1, SUCLG1, HNRNPU, FIS1, CP, UBR4, MAP2K4, NDUFA10, CKB, SSR3, PROCR, LAMC1, SAR1B, DRG1, PRSS1, IGF2R, MAP2K2, GFM1, CAMK2B, CRABP1, TRIM2, GDPD1, SLC25A3, SEPTIN2, SLC25A13, MT-CO2, GPR37L1, SYPL1, DNAJB1, PABPC4, NME1, CAMKK1, TMEM33, KIF7, DNAH3, ARPC2, PRDX4, HARS1, PCYT2, IARS2, SLC17A6, ABCF3, ALAD, PCBD1, P2RX7, PMPCB, SRGAP3, CDH2, RPL6, VDAC3, ALDH1L1, RRAS, CLDN11, GPX4, CISD2, PRPF19, EPRS1, SH3BGRL3, ABCF2, CAVIN3, TMT1A, NSFL1C, MTX1, SORBS3, ESYT1, YARS2, POMGNT2, KBTBD11, FGG, ASPNAT, APP, RPS18, SCG2, PABPC1, NMT1, GARS1, ARL6IP5, CAB39, RPL30, CUTA, HSD17B12, CAPRIN2, RPS12, PPIF, FAM168A, ADRM1, EIF3C, SUB1, GPS1, EPDR1, NIF3L1, M6PR, KCTD12, SEC23IP, C1QBP, ARL8B, HSP90B1, CTSD, S100A1, TMED2, GLRX5, ME3, AQP1, CCT8, SCCPDH, FLOT1, RABAC1, HINT3, COPS7A, CANX, PPP2R2A, FARSB, PRXL2A, ANXA8L1, STXBP1, VPS26B, POLDIP2, SCD5, ACAT1, KRT6C, CHCHD6, YWHAZ, MDH1, DCTN3, MYL11, HSPA8, DDX5, RAB6A, GHITM, PSMB1, WNK2, HMGB1, RPL24, RTN4, STAU1, ATP1A3, H2AC20, KRT23, SLC25A12, TUFM, IPO9, NDUFB10, RPS23, GRSF1, RPS24, ATP9A, PSMC2, ADSS2, ETFB, RUVBL1, PSMD4, IST1, VPS26A, TIMM29, TXN2, DLST, HYOU1, MT-CYB, MRPS27, EIF5, APOL2, PSMA4, RTRAF, KRT9, INF2, FN3KRP, NUCLEOLIN, KPRP, PSMA5, CPNE6, VCAN, PPP2R5E, UPF1, KRT84, TRMT10C, RCN1, NDUFAF4, PSMA3, FUNDC2, OGDHL, BRI3BP, PVALB, ARHGAP1, STS, TAGLN2, CDC42, CLIC1, GNAI3, SNAP91, CAPRIN1, TNNT3, ATIC, CCS, AIMP1, CA1, GSTO1, SLC14A1, GPX1, SERPINB1, RENBP, PRMT5, B4GAT1, BCAT2, LYZ, RDX, LYPLAL1, C2CD2L, ENO3, ETF1, CNTNAP1, CSNK2A1, TAGLN, RPL38, SPTAN1, PDCD6, ELOB, SPTBN4, ATP2A2, ELAVL2, METTL4, GNG5, ACOX1, HSD17B8, COL4A1, GORASP2, RPS20, TSN, AP1G1, IMPA1, RPL3, FDX1, TM9SF3, HSPE1, NAPA, PRDX6, AP1S2, CES1, KCNA2, HINT2, PDXP, EIF2S2, PRPH, ATP6V1C1, MT-ND4, PSMB4, EEF1G, AQP4, BTF3, FLG, ERH, TIGAR, PYGB, CMBL, EHD1, SYTL4, OGN, RAB1B, B2M, KYAT3, EEA1, STAB1, EXTL2, ALDOA, SPOCK2, AP2A1, ITGB4, CCT3, COX6A1, MARS1, PHKA1, MIF, SARS1, SARM1, MX1, RPL19, CAMK1D, SRSF9, PEX14, DDAH2, SEPTIN11, LAMTOR1, LYPLA1, ANXA6, PPM1E, DUT, PPA1, NACA, RPS26, USP9X, ACADM, SARS2, RPL35, SLC3A2, RRBP1, HLA-B, EPB41L1, ATP5PF, OSBP, ATP6V1E1, SYNGR2, SNX1, FDPS, RNF40, CDS1, LARS1, GALNT2, PRKAG2, GRIPAP1, ATP5F1B, TCP1, VPS4B, ATXN2, MSN, CHMP4B, KRT79, QARS1, C6orf136, CST1, EIPR1, ABHD10, KHDRBS1, PSMC1, TGM3, ATP2B2, CYB5B, RPL39, MRPS5, LASP1, EIF3H, PBXIP1, NCAN, UBE2L3, SLC25A1, SEC31A, MARCKSL1, CHDH, PDHB, IARS1, GLS, SIGMAR1, PLS3, KPNB1, ATP5PO, ENPP6, RER1, GRB2, LSS, TPP2, PTPN23, ARL1, APOE, MLF2, MAP2, RACK1, SEPTIN5, OXR1, CYCS, STRAP, PLD3, PIM1, MAP4, RBM14, TUBB6, SUCLG2, CLU, CNPY2, SLC4A1, DDX6, ERC1, CCT6B, SRPRB, GLTP, RPS25, CCT7, RPS3A, LTA4H, RBP1, STOML2, SNRPD3, S100A9, GPD2, CLTA, SDC4, CLASP1, PPP2R5B, DNM1, DNAJB11, CAPS, UQCRB, SEPTIN6, SLC25A20, SIRT2, COX6B1, C2CD2, TM9SF2, VPS52, NEFH, RRAGC, TIMM50, ATXN2L, MCU, ACADVL, FAHD2A, GALK1, ATP5MJ, MT-ND5, GDAP1, RAB17, SERPINB12, ACSL4, EMC2, ACSL3, NECAP1, MGST1, DNM3, HSPB1, GAA, PGM2L1, SNRNP70, CCT6A, PSMA7, RNF170, SNCB, RPL18A, PLEC, UQCRC2, EEF2, PPM1F, BAG3, MFN2, SSB, RPL26, CYRIB, DNAJC11, ATP6AP1, SELENOF, CCDC92, TUBB2B, SNX3, SDCBP, COL6A3, NDUFB5, PRKAR1A, BZW1, MVD, TMEM205, NDUFB4, NCAM1, NACAD, C1QB, G3BP1, WDR7, ATPAF1, NDUFA6, PSMF1, HNRNPK, SORD, ERBIN, RAB3C, TMEM192, TRAPPC2L, ACTR2, RAB2A, CHP1, ILF2, NEFM, EEF1A1, CORO2A, NDRG2, DNAJB4, RAB8B, GSTM3, DNAJB2, NDUFAB1, PPIA, CSRP1, HSDL1, FTH1, PSMC4, EIF5A, IQSEC1, ERP29, GBA1, LCP1, DNM1L, SLC25A5, EIF4G2, PCCB, LTF, PITHD1, ATL1, RPL14, TPM3, CPEB3, MNDA, GSDME, RPS27L, ECPAS, EIF2S3, ERLIN2, STT3A, VARS1, COPE, CCT2, TMX2, SHMT2, ATP6V1G1, MTDH, TUBA4A, CTPS1, ATP2B4, RAB6B, ACYP2, NAXD, DDAH1, BASP1, SERPINB6, RPS9, CPNE3, ASRGL1, PPP3CA, FKBP8, RANGAP1, PFKP, H2BC21, PYCR2, CAMK2D, LMAN1, SDHA, MAPRE1, UBA1, LAMA5, NDUFV1, LYRM4, RAB1A, GPAT3, KRT4, MYH14, NRCAM, ALDH7A1, LDHA, TPD52L2, CPT1A, AKR7A2, RSU1, CSE1L, CAT, ARF6, ANK1, RAB3GAP2, COTL1, SNRPD2, HEXB, EIF3B, PPT1, SIAE, SRPK2, FECH, CIRBP, PSD3, SLC25A24, NDUFS4, LIN7C, SRP68, SMAP1, ANK2, TIMM44, CAP1, NDUFB11, MOGS, CYFIP2, PSMA2, NOVA2, PRDX1, PRPS1, RRM2B, C4BPA, CAPNS1, SLC12A2, PACSIN1, WDR45B, VAT1L, SRPRA, SFPQ, NUDT5, SERPINB8, GMPR, ANXA5, NDUFB7, INA, KIF5C, PTGR1, RRAGA, GMFB, LARP1, MAP7D2, PON2, HAPLN2, RPL11, TPPP, NONO, TLN2, LGALS8, TNC, ALYREF, KRT1, AFG3L2, SEC14L2, PFKM, SLC44A1, BSCL2, TPGS2, ACTN4, RUNDC3A, DPYSL2, GUK1, UQCC2, SIRPA, FGA, MACF1, SERBP1, PFDN6, FN1, MRPL47, CYFIP1, ALDH1A1, HIGD1A, HAPLN1, YWHAE, HSD17B4, FLNC, USP7, HAPLN4, COX5A, JUP, DGLUCY, WDR37, PMP2, SYNM, ALCAM, RAB6D, ADAM23, HSPG2, AP3M1, SEC22B, ANXA4, BAG6, ATPAF2, CTNNA2, DHX9, PRELP, FMR1, RPL36, UQCR10, HBE1, CYB5R3, COG1, PPME1, LGI3, NDUFS6, ABCA2, H2AC21, FLII, PGLS, RPL5, TWF2, OPA1, BCAS1, SEPTIN3, ACSS3, RASIP1, PALS2, PRKACA, MRPS34, LRRC8A, MYO1D, EIF3L, ELAPOR2, MAP4K4, UQCRQ, KIF5A, STAU2, AKR1B1, MAPK10, PURG, CARS1, CAPZA2, CROCC, MRPS23, LRRC47, FAF1, TPI1, MATN2, AP1M1, GSTM1, PFKL, RNPEP, TTR, PHB1, BPHL, AKAP12, NDUFS8, WARS1, CCDC6, CBR1, ITGAV, VPS45, ATP5F1A, TIPRL, IDH1, PSME2, TMOD2, ITGA6, NCDN, LAMB2, IDH3G, TTC17, CALM3, ACSL6, RALY, OCIAD2, TGFBI, HPX, TOLLIP, PC, DIRAS1, CNRIP1, SERPINA1, ACO1, PHF24, YARS1, TMOD1, KRT5, SH3GL2, NAGK, CUL1, STX7, STOM, GPM6A, RABGGTA, C3, EIF2B3, LMNB2, ITGB1, SSR1, RSL1D1, SLC6A11, CST3, SYT2, PTGR3, GPD1L, EIF2B5, CHAT, SF3B3, SCARB2, HSPD1, IDH2, S100B, DNM2, ASNS, PSMD11, UBE2D2, VAMP1, DNAJA2, MT-ATP6, NFASC, ALDH2, RAP1B, SUGT1, PMVK, PIP4K2B, SLC41A3, C1orf122, SCGB1D2, ACTN1, DDX3X, AHSA1, RPS3, PRDX2, COPS2, HAGH, PSMB2, SRSF2, CORO2B, BGN, KGD4, ADD2, EMD, RPL28, IRGQ, TALDO1, NQO1, LNPEP, CD82, RCN2, GIMAP1, RAB3D, FH, GMPR2, PLSCR4, HAS1, GGT5, AASDHPPT, ACOT13, NFS1, NIT2, HLA-A, STK39, STIM1, GSS, PPP1CA, MTCH2, CDC37, PLP1, ALB, TFAM, PPP1R12A, GET3, DPYSL5, OGDH, HADHA, HSPA12A, THEM6, BCS1L, SCIN, AHCYL2, USP14, MYH7, RPL37A, RAB9B, ENTPD2, CSRP3, LAMA2, SNX5, PHB2, RPS15A, KRT33B, RAB31, SV2C, PIGS, NCAM2, IMMT, CLCN3, GRIN1, RBFOX2, AP3D1, DPYSL3, NDUFS1, CORO1B, NSF, NDUFA7, NDUFB3, ALDH1A2, ACOT9, ELOC, SV2A, ATP6V1D, SLC44A2, SPTB, ENO2, PIP4K2A, PDHA1, VPS35, NAPG, A2ML1, CFH, GNAS, ABHD16A, PRKCSH, RARS1, MCAM, NIPSNAP2, SRSF3, RAB11FIP5, MAPK1, CRYM, WARS2, EPHX1, DYNC1H1, DMXL2, VIM, MFF, STXBP6, GALNT16, NT5E, RPL8, KRT2, PRCP, AP3B2, PRKAR2B, RPS16, HNRNPA1, KPLCE, SYNGR1, RPLP2, RAB5C, SLC12A5, PSME1, EIF2AK4, FTL, ANXA1, GNAI1, RTCB, NT5C, TUBA1A, PRKRA, EPB41, EIF3I, DNAJA1, AIMP2, EML2, CA8, PREB, SOD2, DYNC1LI2, ESYT2, CPD, RPL23A, PEBP1, GNPDA1, GPD1, RPS21, PSMB3, COL1A1, PIN1, MYH7B, GSTK1, FGB, ARPC5, ATP6V1B2, ELAVL1, TECR, SERPINB3, EIF5A2, PSMB6, HSPA2, PCSK1N, PDIA4, CKAP4, CTTN, P4HB, SCO1, PSMB7, S100A6, DLD, CRAT, PSMD14, TIMM13, TUBA8, BRK1, RAB21, POTEF, ACOT7, DDOST, PGAM1, DIP2C, RAB11B, STIP1, KPNA6, LMAN2, SEL1L, EHD3, HNRNPUL2, TKT, TMEM35A, ACP2, C11orf68, COMT, WFS1, AP1B1, PPOX, BDH1, FHIP2A, LAMP1, PADI2, NDUFS2, SRM, CLCN7, TIMM8A, USP15, NDUFA8, MAG, ECHS1, SPATA20, MYH10, COL14A1, S100A2, SNAP25, NDUFA2, UMPS, SPARC, MAT2A, TOMM34, SRI, APEX1, CASP14, CLINT1, PHGDH, CPE, ACTR1A, MLEC, LSAMP, PPP1CB, S100A16, ARPC5L, LAMTOR4, PPA2, CS, CHCHD3, TARS1, MEST, EEF1D, VCP, MICOS13, ATP5IF1, OGA, SBDS, MYO18A, EIF3G, KIF21A, PSMD12, GSK3B, CAVIN1, ADAR, UBAP2L, MAGED2, OSBPL6, TUBB, MRPL12, TMED7, CLIC4, RUFY3, COL4A2, DAD1, NDUFB6, DES, BLVRB, GNG2, KTN1, FN3K, AP2S1, AGRN, NPC2, GABARAPL2, YWHAG, SQSTM1, DYNC1I2, PTPA, ECHDC1, NENF, SCGB2A1, CNP, SHTN1, GYG1, RPL29, FCSK, EIF4G3, HDHD2, HBB, ACP1, UBA6, PGD, SNTA1, CRMP1, ARL3, UQCRH, ALPL, NCEH1, CCT4, ZNRD2, MBOAT7, ACADSB, MESD, RAB35, STX12, SLC2A1, MMUT, TSFM, PSAT1, SFXN3, SCP2, HEBP1, LRRC59, NEFL, SLC6A9, PEA15, COX4I1, LPCAT2, HNRNPR, VAT1, KARS1, DBNL, DARS1, HACL2, PIP5K1C, HACD3, PRDX5, ALDH9A1, FMNL2, TARS3, LOC102724023, STAT3, ACAD9, CACNA2D2, MACROH2A1, ATP6V1F, AZGP1, UBE2D1, UBE2M, COX6C, NDUFV2, MYL6, DPP7, HSPA4L, RTCA, GJA1, B3GAT3, ACTG1, GDAP1L1, NDUFA9, GYS1, PITPNA, SNCA, PLEKHB1, PSMC3, OSTF1, OMG, PITPNM1, COPA, CTSG, RPL22, SDR39U1, PITRM1, RDH13, HNRNPDL, CADM3, MRPS28, EMC1, TRPV2, LRPAP1, EEF1E1, PTRHD1, SFXN1, KRT80, PCYOX1, KRT16, EEF1B2, MIEN1, CACYBP, GGCT, UFL1, PRKCA, ASS1, SLC2A6, SOD3, GNA13, BCAP31, GLOD4, FABP3, SAR1A, SEPTIN9, NID1, G6PC3, PSMB5, KRT31, RAB18, MATR3, GDI1, CD47, GLUL, ACO2, NPC1, MRAS, NUCB1, PNP
